Source: Rummagene, which extracts columns of genes from supplementary tables. Genes are given as human symbols even where the study used another organism, and not in the table's order.

Genes (10): TP53, TCF7L2, TNF, NPR3, LRP8, ACE, CYBA, PECAM1, ENPP1, MTHFR
Column: fnut-11-1379785.nxml-Table_1-Gene_locus

Paper: PMC11024791
